Paper: PMC9181267 (part 2 of 4)
Source: Rummagene, which extracts columns of genes from supplementary tables. Genes are given as human symbols even where the study used another organism, and not in the table's order.

Column: mmc4.xls-FILTERED_OLD-INFvsYOUNG-INF_LUN-GSEA_name
Genes (1165): CFAP57, RHOJ, TRMT1L, DPT, PSTPIP1, RAF1, NR2F2, UBE2V2, C5AR1, WNT16, RPL24, TTPA, CTSD, CHSY1, ZFYVE27, TBX21, PSENEN, ABHD17B, GSTP1, AKAP7, SKIL, SEC14L5, ANK3, RPS6, SNU13, VRK3, MEGF11, PFN1, FAM204A, CES2, EMID1, ARHGAP17, HTRA1, HCST, RGS14, PRRT2, SNTG2, STMN3, EPB41L2, SLC67A1, OLFM1, IFT140, TRPC6, TEKT2, NID1, CSNK1A1L, PLTP, NR3C1, DCUN1D5, TGFB2, TSPAN12, TOM1, GTF3A, PSME1, UQCRC1, CPT1C, YWHAQ, EMC8, NUP214, FOSB, RNF31, KCNAB2, RTN1, BCAN, CAMK2N2, SPARC, MYO1B, TMEM134, GFAP, CYSTM1, GPR37L1, UNC5A, MAPK8IP2, TMEM256, MEST, TXN2, LOX, CD180, NT5C3A, MFAP4, ASS1, OTUD1, MRPS14, CYP2S1, SGSM1, DDIT4, EIF3I, GBE1, PCP4, SEMA3C, IRF3, RAP1GAP2, TLL1, PLVAP, NUDT3, MLC1, ABTB1, TMEM198, AOC3, COX14, UBA52, LRP2, TP53INP2, MMP2, C5AR2, TBC1D10C, SLITRK6, NFE2, NELL2, ATG101, SEMA4A, CIAO3, GPC3, STIM2, PDZRN3, GP9, SAAL1, LIN37, ACTG2, HSF2, SPTSSA, FERMT3, ARL1, RAB44, UACA, SDS, PRRT1, MVD, NDNF, CD69, ARHGAP4, WWP2, LUM, SMIM12, TREX1, CD1D, NREP, LIN7C, CADM1, ARFGAP2, NAA60, GAL, UBE2E1, TMEM130, MAG, PTPRZ1, RGS9, SLC6A7, TNF, CPLX1, PKP4, ERP44, MORC3, ARHGDIG, IGSF3, COL1A2, APOLD1, CCDC59, PIGU, LIMD2, SSBP4, FAT3, HMCES, WNT5A, CDPF1, SPTBN2, PIANP, PTK2, NPNT, NAT9, REV1, TOX3, MAML3, ATG16L2, ENTPD2, SCN2B, LRRN3, ATG2A, ITM2C, STARD13, EPB41L5, AQP9, ERLEC1, OLFML1, TUBB4A, PCNP, RNF128, SDR39U1, CMTM7, PIAS2, DHX8, GPAA1, TSPAN6, G6PD, SNAI2, TNFRSF11B, THOC7, PAQR7, PRKCI, S100A6, PGC, RAB5A, LAMC1, PCSK5, RECK, ARL4A, SNAP25, TIMM23, MED21, PRNP, DIPK2A, RPL31, SLC25A22, FGFR1, MZB1, CCT6A, ELP6, SEMA4F, ADAMTS5, RPL34, TLR2, MRPL28, SCG3, ATP6V1B2, NPTX1, LIPH, GPT, DERL3, PLSCR4, ANXA5, RHOB, ACY3, XPNPEP2, H3-3A, PAPPA2, MMP14, HECTD2, FOXF1, STEAP4, PHPT1, UCK1, CORO7, EDC4, TNPO2, RAB37, CCNI, NID2, PCYT2, IL10RA, DOCK8, CNIH1, SLC4A3, DIPK1B, SLC6A4, SBDS, CRELD1, ADCY5, LAMC2, DACH1, ANTXR1, PGGHG, SCFD1, ACAP1, EDNRB, SBF1, OCLN, PROK2, SERPINB7, RPL13, TPM2, LCN2, TSC22D2, ITGB3, CYP2E1, MACROD1, CNGA2, IRF2BP2, VPS16, CDKN2A, CAPN5, COTL1, YIPF5, NUAK2, SLC38A5, PLXNB3, PDZK1IP1, SLC2A3, CDO1, STUB1, REG1B, ANXA2, ITGB7, SLC46A1, RAE1, ERP29, SUMO3, RUFY4, DTNB, TMEM106B, SAMD5, ITSN1, MAFG, LYPLA2, FIP1L1, RESP18, UBXN2B, CITED2, RGS5, CD300LF, NECTIN3, DHCR24, CCDC90B, NCK1, ITPK1, IGSF10, ZNF821, DRAM1, GRHPR, AGTR1, CLSTN3, QTGAL, S100A8, ITPKA, ATP6V0E2, NFAM1, KCNIP2, LAMTOR2, RPL37A, KCNC1, AKR1B1, GYG1, TTLL3, CTSF, CST7, SLC3A2, SGK1, GPR162, NDC80, LY6E, DSTN, RPSA, JCHAIN, TMEM191C, CDHR3, PHKB, TMPRSS2, PREB, TOGARAM1, MAP4, CDC34, IQCJ-SCHIP1, CLIC1, TRIL, SPINK2, SEMA5A, SALL4, TEKT5, GNAZ, CFAP144, PALLD, ARHGAP25, TMEM139, MCL1, TMX1, HMGCS2, LRRTM4, MAPRE3, FARSA, CPNE7, SLC39A14, SEMA4D, FCN1, SCRG1, LRRC23, CLN6, TXNL4B, LSS, CCNE2, SLC8A3, RPL29, EEF1G, CFAP99, SERF2, EPHX2, SUPT4H1, COL6A1, AMPH, SVBP, PLXNB1, SLC49A3, PDE1B, ALDH1A3, UBE2D1, TOB1, PRDM1, ATXN7L3, BCL2L15, UBA7, GALNT9, SCIN, CA1, TPGS2, GPATCH3, AOPEP, TMEM141, TMEM222, YWHAB, KIT, SIPA1L2, PER3, RPS17, STX1A, LY6D, NRBF2, COL4A5, TMEM41A, ABCD1, TMEM60, PIEZO2, ANKRD44, SPRY4, CDC25B, CEND1, ANGPTL1, MPPED2, PCED1B, SESN3, MACF1, CASS4, TDRKH, NAGS, TTBK2, NOL9, ADAMTS19, DNAJB4, SRA1, BRSK2, SMIM22, SERF1A, ASAH1, LSM4, PRR15, CPLX2, SLC5A6, SLC44A4, RPS3, PCK2, KRT18, PTGES3, CASKIN1, SNX5, KCNQ2, SMARCA1, URI1, EMP1, COL7A1, F2R, PIH1D1, ATF5, BTD, FAT4, NRP1, IP6K1, ARHGAP24, EMP3, PRDX5, ADK, ESM1, KIF1A, MGAT3, MEX3C, COL4A1, MAT2A, CRABP1, CCDC28B, GRK6, PDE4B, SLC31A1, GP1BB, COX4I1, FBXO30, CDK14, MT-ATP8, DCBLD1, RETN, SLC45A3, UBE2A, ATP13A1, TMEM94, FBXO6, DPYSL5, CTU2, ITIH5, EZH1, PTGDS, F3, KNDC1, DPF1, FBLN2, STOML1, PSPH, RPS27A, RPL28, PSMD4, UVRAG, MAD2L2, KHDRBS1, PITPNM1, THOC6, CYYR1, PON2, ROBO2, CREM, LRRC73, VILL, FUT8, COL5A2, SLC25A19, PRSS50, UBXN11, PIM2, LRRC25, ADGRB2, ARRDC3, CTTNBP2, EI24, GIGYF1, CUTA, PSMD13, TFPI, PXDN, HP, SLC19A2, TBC1D19, VEGFD, EFCC1, ASPDH, ROS1, LYZ, TBC1D15, TOR2A, CCDC146, GALT, PFKP, PYCARD, SLC37A2, ITGA9, TERF1, FMNL1, LXN, PPP1R14C, LARGE1, PLEKHM1, COL4A3, CRLF1, ARHGDIB, CACNG4, WNT2, KLHL25, PIK3CD, MAML2, SLC6A9, TIMM21, ATP5MC1, ADAMTS7, CYP46A1, PLOD2, POU2AF1, COLEC12, P2RX1, COXFA4L2, CERS4, ADAM15, PSMD5, ACTA2, TANK, PFKL, TCIRG1, WIF1, SEPTIN2, SRSF10, IL11RA, SPRED1, UROD, PUS1, DNASE1L2, WAS, PLEK, PLLP, SERPINB1, RAB20, BLNK, ITM2A, AKR7A3, NECAB3, PHEX, ATP2B2, RAC2, DCAF11, CALM1, GRIN1, SGCE, NPR1, G6PC3, PLPPR2, CCDC157, RIF1, RNF7, OAS1, NAXE, MED29, SNRPD3, AQP1, IGSF9, BMPER, LAT, LDLRAD3, ADAM8, EXOSC2, DUSP1, THY1, TBX5, COL1A1, KDR, DLK1, DOK2, RYK, MCEMP1, SH3BGRL, PAG1, RPS24, PHYHD1, TOPBP1, LDHA, NEURL2, COQ8B, C4B, ANGPT1, ATG4D, PRKAB1, SNX7, RUNDC3A, ARPC5, MGST3, TAGLN, JPH3, SH3BP1, FGR, MASP1, SMAP2, COL15A1, CHI3L1, CNN3, MAU2, LDB1, PROSER2, MRPS11, SPHK1, CACNA1C, ERICH2, C7, ASPN, PLXNB2, TKFC, PHLDA1, TRIB2, GAPDH, FGD3, HEATR3, NCDN, MUL1, NOS3, KIF13A, RGS19, PKN3, SPON1, LOXL1, JUN, TMEM42, SERPINE1, MTMR2, PCTP, PROKR1, CDC37L1, PRXL2A, SH3RF1, SLC27A6, CDC50B, SNCB, SEMA6A, AIP, COL12A1, TCTN2, ADAMTS1, UHMK1, PCDH18, SEMA6B, HAP1, CAPG, TSPAN14, EGFLAM, CDKN2D, CAB39L, ADAMTSL4, SELPLG, SYTL1, CLN3, ANKRD54, LOXL2, USP6NL, QKI, AMTN, HEXA, SEMA6D, WDFY4, SFI1, NBL1, MARCKS, ECM2, UBE3B, FBN1, NCKAP5, TMEM62, TRIB3, WTAP, MFN2, RHOBTB3, SLC32A1, SERBP1, PDE5A, AAR2, ABCC2, ADAM9, TRAPPC14, RAI14, ARGLU1, ANP32B, IRX5, TP53BP2, CD24, ALOX5AP, SMARCAD1, TSHZ1, LIMK2, PAIP1, CALU, FZD6, LYVE1, SDC2, BNIP3, PLCG2, ECH1, RPLP2, PADI1, CASQ1, ERI3, PLEKHJ1, PKM, RGS4, DLG4, HYCC1, GIMAP4, BICC1, VAV1, SNED1, TCEAL8, PNP, TRPV2, ERCC6L2, POSTN, CDHR4, NCF2, COLGALT2, CNKSR1, NKAIN1, MPRIP, SNRNP70, LMOD1, RAC3, ACVR2A, SRXN1, PRR3, UBE2L6, RPL18, SLC16A11, SHANK1, LSG1, KLK4, TRAFD1, S100A14, TJP1, SH3PXD2A, FSTL1, CD3D, CCDC28A, RHPN1, MIEF2, CHKB, MEOX2, DENND6B, SCARB2, NPY, DNAH2, APRT, SMC2, PACSIN1, KIFC2, AP3S1, CDH11, RTKN2, TMEM243, SH3BGRL3, CTSB, ISLR2, STXBP2, CDH13, NRROS, TLDC2, EXTL1, HHIP, RPL27, GPC1, SSUH2, KLF15, FGF7, MPZL1, FREM1, COPRS, APH1A, GMFG, ABI3BP, ARPC5L, AHNAK2, METTL25, WWTR1, ADCK5, ADGRG1, TPCN2, ADAM12, AHSA1, SPRED2, EIF4H, SUMO2, NBEAL2, FCGBP, CPZ, FBP1, FAM131A, CHL1, SLC25A28, ELOVL7, STK3, NOL3, SLC25A20, B3GAT1, POGLUT2, ELOF1, SNAP91, AGPS, OTUB1, TEAD1, MISP3, CD109, YPEL5, SLC8A2, GPM6B, FGF13, CD34, FBN2, SLC17A7, CD63, RAB1A, TAF15, ALDOA, EDN3, RAD23B, PSD4, MTMR4, SYNGAP1, DPF2, GNAS, MET, MYCT1, TYMS, SRL, GOLM2, AKIRIN2, YES1, NPM1, SFR1, PHYHIP, TUBB3, GPC4, CLASP1, RCN2, TMEM86A, ARRDC1, CNTN3, PLS3, ALOX5, ACOT7, DYNLT3, ARG1, EGFL6, APBA2, LAMA2, ZC3H3, ANKRD13D, PKN2, EMCN, DGAT1, AAMP, TLR3, AMPD2, S100A9, SLA, MYO1F, RNF167, FHL1, GSTM5, GORAB, CDK2AP1, MGLL, CTDSP2, MSLN, EIF3F, RPL38, NUSAP1, SMIM20, ZFYVE21, DAG1, TTYH2, COL27A1, ABHD1, SUSD4, LAPTM5, HDHD5, DRC12, TEDC2, CTSO, HAAO, SERPINH1, GFRA3, PLPP3, IGFBP2, RPS3A, SHROOM4, PIP4P1, SLC6A12, LMO3, PPIC, GALNT6, CELSR2, EMILIN2, ECM1, PSAP, SGO2, SLC16A10, TRAPPC1, UBE2Q1, THEM6, RIOK1, PRDM5, SLC2A13, VSIR, PPP1R2, PLCB2, IKBKE, PDIA3, STING1, DYNLT4, IZUMO4, GPR132, WDR25, FOS, ETS1, PDE4C, CNDP2, ADGRL2, BTG2, RALA, ATAD1, ROBO1, HPCAL1, CLBA1, HM13, COL6A3, SPINDOC, TBX4, SEC24D, MS4A4A, MAPK13, LAMA3, ABCA3, RPS14, H2BC8, RBL1, PCDH17, PLA2G15, FBXL16, RSPH1, HEBP1, LRRC36, CTHRC1, COL3A1, KHK, EML3, NAT1, KLF16, PMPCA, CFAP100, FRMD4A, HDAC7, MFAP2, CIDEA, ADGRB1, RPL27A, RAB13, SH3BP2, RETREG2, MYL6, ACKR1, PTPRD, SLC7A5, HMCN2, PNMA8B, PLK5, COL6A5, VAMP8, TANGO2, RPL39, PTPRM, MYL9, HTATIP2, HYI, CIMAP1B, EGFL7, PFDN5, EEF1A2, SCAMP2, FN1, AIFM3, CHIC2, HSPD1, BAIAP2L1, STAM, PNO1, FBXO2, RAB18, MYO6, SPAG6, MCRIP1, DACT1, MINDY1, SLIT2, AKAP5, PLEKHH2, TSPAN17, EIF4A2, ELK3, EXTL2, SEC31A, NT5M, PRKCQ, RPH3A, LAMA4, TACR1, ISCA1, GSTO1, RPS8, CLEC2L, FBXO31, EGLN3, HP1BP3, LSP1, CNN1, TKT, NET1, DOC2A, DENND1C, LAMP3, RPS11, ARL6IP4, PFKFB4, ABHD12, RGS1, COX6B1, CFAP410, MAP4K5, DYRK2, SEPTIN1, SAP25, ADRA1A, LPAR1, CCNL2, TPM4, CD200, ENTPD4, OGN, SLC9A5, MPDU1, CCDC22, TTC9, APOBEC1, APLP1, KIF5A, DISP2, UGGT2, BMP5, RACK1, ERRFI1, CLU, CHORDC1, ADAMTS17, TCIM, SCUBE2, KYAT1, ZNF195, CTDNEP1, ISLR, TALDO1, PPIE, MAP4K1, ZCCHC12, ARL2BP, CAD, VEGFA, KLF9, EOGT, IGFBP7, FERMT2, LDHD, PDPN, STX12, MYH10, VWA5B2, RHBDD3, CYCS, OSGIN2, CCDC141, RDX, LRP6, CCDC180, DAP, SPARCL1, CDK8, LGI4, GUCY1B1, AIFM2, KRT5, KLHL6, CFAP65, PDE3A, FFAR2, PPP4R4, FLRT3, RIN3, PGRMC1, ODAD1, RPL35A, ADAP2, SHISA2, PSPC1, SPSB2, PEF1

Column: mmc2.xlsx-d7_lung_old_vs_young-hsapiens_homolog_ensembl_gene; mmc3.xls-FILTERED_OLD-INFvsYOUNG-INF_LUN-hsapiens_homolog_ensembl_gene
Caption: the older animals, including TGF-β and NF-κB signaling as well as cells undergoing division (**Table S1**)  Table S1. Differentially expressed genes between young and older naïve hamsters, related to Figure 1
Genes (1291): ADGRA1, ABAT, ZNF804A, TTYH1, CYP4F2, WNT2, SEC13, GDF10, TUBB2A, IER3, SYPL1, ACTL6B, FSTL4, NOSTRIN, MAGEE1, TBX21, MAP3K14, GALNT6, NPPA, DISP2, TMEM38A, DNAH17, ENO1, ID2, CNR1, CAMTA1, NXPE4, NOTUM, GRIK4, WDR93, KMT2D, PTN, LAMC1, TH, SPCS1, PXDN, IP6K2, PMEPA1, DLX1, GNGT2, CNTN1, PHF24, SFRP2, SEC61A2, PAX6, CACNG7, MAP2, ADCYAP1R1, GCNT4, COL4A1, TMEM100, CLVS2, TSPYL2, HAPLN4, DCAF6, PGR, VPS29, CPE, TRAF3IP3, ZBTB4, URM1, HACD1, RPH3A, FOS, IRX3, CFAP58, STMN3, SNAP91, ADGRB3, BPIFB4, GPR162, VAT1L, STMN2, SCRT1, NDRG4, AADACL4, CALY, SYNGR1, TMED2, BCAN, EPHB4, SERPINI1, GPR61, RAB3A, LAMP5, VWA3A, C2orf68, TXN, SLC32A1, L1CAM, BICDL2, MTTP, COPE, DAZAP1, SERPINC1, ARPP19, CH25H, CFAP77, TLCD3B, KCNA2, SH3GL2, INF2, GPR37L1, CDC42EP3, SLC1A3, DPT, MFAP4, CFAP57, CTNND2, CLEC3B, SPRY2, GNAI2, TLE5, CD44, DNAJC5, ADGRB1, POU2AF1, AMTN, APC2, POMP, DNAI3, GLRX5, CRB2, HMCN2, RAP1GAP2, ABRAXAS1, FAM234B, MTUS1, COL4A5, TMEM86A, TMEM259, NLGN3, CAMKV, JPH4, SPTBN2, SERPIND1, RBM24, FOXF1, CA12, LCK, ANKRD29, DYNLRB2, GEMIN7, SUSD4, TUBB4B, MGLL, TRANK1, BCO2, COQ7, SMCO4, CEP112, PSAT1, NR1D1, IDH3A, ASPH, NALCN, GPX3, MRPL53, REC8, TMEM240, SAT1, EPCAM, MALSU1, TMEM106C, RAPGEFL1, ADGRL3, PALM, STPG1, ITIH4, ATP7B, TSPAN13, KIF5A, GRIK2, ACSBG1, UBASH3B, MAP3K19, GRIA1, BAAT, CIMIP2B, ARF5, RPS24, TTBK1, AHCYL2, CASKIN1, P3H3, RBIS, CCL11, WT1, OLFML2B, MNS1, RPL3, NRARP, TSPYL4, MATN2, MICOS10, AK8, ZNF750, PON1, ACADL, CHIC2, LMTK2, SHANK2, ARF4, NSG1, AGTR1, PPP1R14C, TM6SF2, ADGB, CPNE6, SLC6A11, LDB2, PCDHGB7, PUM1, RAB37, SLC6A13, SCAMP5, MRPL9, ECE1, LMO1, GLYAT, CCNO, MRPL57, SLC4A10, SPATA17, MIGA1, BICDL1, AK7, TBC1D19, KRT4, MTPN, PLA2G4E, NDUFS6, MAP1A, NUP210, CD7, DCXR, HLA-DOA, DNAAF11, ELAVL4, VSTM2L, GPRC5B, RESP18, RGS2, ENO2, GABBR1, ALAS1, CFAP52, ZNF483, SMIM8, BST1, TMEM243, GRIN1, PDGFRA, KCNK9, RAB11A, SCG2, MEIS2, CCDC180, EMID1, ADIPOQ, SV2A, STOML3, CBLIF, HBP1, LEPR, RAC2, COX5B, SPTB, TUBA4A, MFNG, CUX2, TRIM3, MYT1, PHACTR3, CA3, GIMAP4, APLP1, NCAM1, TIMM17B, NSF, CROCC2, NR4A1, MPO, CCDC81, ROMO1, DLGAP1, GLDC, SLC7A5, SCGB3A2, FERMT2, CADM3, IGFBP5, MT3, ASPNAT, ETNPPL, PIM3, RIMS1, AHCY, CFAP70, CDHR3, MAL, STMND1, TRPM3, SYN2, VAPB, TBX18, OGT, SNCB, LOC728392, IGSF21, COX7B, ENAH, EFHD1, TSSC4, APOA1, MLC1, KCNJ16, TGDS, SCN2B, HK3, CLIP3, BAIAP2L1, CCN2, DRP2, AREG, ATP2C2, ERRFI1, ARMCX4, CLDN23, MPND, FMO5, CFAP221, CRMP1, DRD2, RGS7, MOGAT1, SLC30A3, NDUFB6, RIPOR2, SYP, PELI2, MED21, GTF2A2, COL15A1, MAPK8IP2, ARMC3, SLIRP, GDF15, FLYWCH1, PPP1R3C, MED11, SYT1, SLCO2A1, ST8SIA3, SULT4A1, C4BPA, SPON2, AVPR1B, INPP5J, TBXT, LCT, DNAH3, YPEL3, ELANE, ALDOB, PARM1, CTSF, CFAP44, DNAJC6, HERPUD2, TBC1D9B, CBLL1, RTN4, CACNG3, KCNIP2, PET100, SLC4A8, WDFY1, GABRD, ANKRD1, SVOP, GPM6A, SPARC, ESYT1, LBP, GALNT16, PI16, TJAP1, EFCAB6, NRSN2, THY1, GNG3, GADD45A, PEG3, COL3A1, MYT1L, CFAP65, ALDH1A1, TMEM130, ARPP21, BRINP2, FGD3, CAPS, ELAPOR2, AMPD3, ZG16, ANKRD65, ELOVL4, DUSP6, SPAG6, KMT2C, GOLGA7B, CNKSR2, DEGS1, SMIM24, COL1A1, PPDPF, CLTB, GALNTL6, RGN, CKMT2, PCDH7, SALL1, HLX, KCND2, EFNB1, C1QTNF2, RET, TTR, TMEM273, DLG4, CFAP100, P2RY2, EMC6, DIRAS2, GOT2, GET4, TTC3, PLXNA3, SPOCK1, LENG8, KIF1A, RHBDF1, TUBB4A, MRPL14, CETN2, MMP15, PIGF, ITIH3, IFT88, EMC1, RASGRP1, LRRC36, QARS1, PTPN5, NOL4, WFDC1, CXCR5, CINP, MGAT4B, EPHA3, SRCIN1, UBE2A, ID1, PDE1B, SRRM2, MED25, PDLIM7, RNF157, ARG2, GRIA3, AP3B2, DOCK10, APBB3, RPL35A, TCEAL8, P3H1, FABP5, TMPPE, KCNH1, DBN1, SLC6A17, SHMT2, ACHE, VIT, PSD2, APOLD1, SPRY1, DPH3, JAKMIP3, NTSR2, KCNC1, YIPF4, SLC22A8, SLITRK2, OLAH, ETFRF1, PTPDC1, RAP1B, TLE1, CCDC78, KIRREL3, SLC45A1, CADM2, LEF1, SOCS3, AGR2, STK32C, B3GNT2, MIMS2, PTPRZ1, ELP2, MPZ, PPIC, NDUFC1, TOMM22, PNMA8B, GMIP, TIMP4, CFAP251, MYB, LTO1, CA11, SRGAP3, TRAF4, UBE2QL1, TAPT1, ANKS6, ACKR1, UBE2B, TAFA5, PIK3CD, JADE2, PPP1R36, PACSIN1, LMNA, FMNL2, DNAH6, MXD3, ATP5PF, PPP1R15A, RHOB, COPS9, MMD2, LTBP3, ANXA3, SAP18, RPL13, GNG13, TSPAN6, HYDIN, MAPK15, CDHR5, CYP4V2, MBOAT2, LOX, JAG2, DYNC1I1, MOG, RAPGEF3, GRM7, ADAM17, CFAP126, LHFPL4, IGFBP3, FMNL1, CDKL4, GRID2IP, IMPA1, ABHD17A, FMO2, TTC21A, GALNT9, MCF2L, CYP2J2, NANS, GIPC1, RHOBTB2, DNAH11, NCAN, CD3D, SNAP25, SMIM1, CHGB, CD3G, GLRB, PI4KA, QPCT, WNT2B, ACTA1, LLGL2, DUSP1, STEAP4, RTN1, PHYHIP, KCNA1, PACRG, MTLN, FOXJ1, ASB11, SLC38A3, CNTN2, FOXP4, ELAVL2, SYNGR2, MOBP, APOA4, CTSE, SELENOF, PCNX2, FAIM2, FCMR, TSPAN32, SEZ6, LRRC8A, EMCN, IKBKE, CD4, PNPLA3, MAPK11, TEKT4, IL16, DNAI2, FAM171B, MPPED1, NELL2, COL9A3, ZFYVE28, IVNS1ABP, ELAPOR1, ENKUR, TMEM50A, KCNK2, SCGN, TEKT2, CST3, IDNK, TAGLN3, FAM219A, VIPR1, TST, FBP1, HPX, LOXL1, ATP2B2, DAO, NCDN, EZH1, AKR1B10, SPHKAP, PRKAR1B, COL1A2, MC5R, CLIP4, VIL1, GPX4, LMTK1, MPV17L2, TTC12, PDE7A, ZFP36L1, CHST15, POLR2L, POLR1H, GRIPAP1, PPP6R2, SNAI1, NID1, SPAG17, CIMIP5, LIAT1, CNNM2, CD27, PSPH, TSPO, NEURL2, RNF125, UCHL1, CPZ, STAC2, CFAP161, ADAMTS10, DPP10, ARHGAP45, CPNE9, SLC1A2, ATP5MK, CAVIN3, SLITRK1, HOXB2, CHDH, CXCL13, ARHGEF1, PLP1, RSL24D1, TCAP, MYBBP1A, BPIFB1, DYRK1B, LRRN1, FNDC5, WDFY4, DLK1, DACT1, SPCS3, ACE, CD3E, GOT1, POR, CCK, PDZK1, CDC42, LRRC9, IL21R, CD68, ATCAY, CTSV, PLCB2, GPIHBP1, OPRL1, DPY30, RAB33A, PIGM, SHANK1, LUM, CLCN2, ARHGAP30, PYGB, KIF21B, B3GALT2, KCNAB2, BLVRB, SEZ6L2, CTSG, MARF1, TOM1L2, S100B, SPI1, MAST1, COL11A2, GPR17, GNB5, RASL10B, IRX5, DNAH5, MAPK4, NEU3, COL4A2, PNN, AVPI1, SPOCK2, ANKRD66, IMPDH1, RAD23B, SH3BP5, LONRF2, SSH1, RHOT2, DLGAP3, PCSK1N, FBLN5, EPHA1, MPC2, RPL11, BBS9, FKBP10, FAM131B, STXBP1, BICD2, MUCL3, GRM3, SOD1, GFAP, LRRC23, DOCK3, ERMN, CYFIP2, ARL6IP1, DNAI7, EGLN3, DPYSL2, MOGAT2, PCDH10, SCARB1, WDR86, ECT2L, PKHD1L1, LRP10, HYAL1, SV2B, PLOD1, MICALL1, SYNGR3, MTUS2, DNAH1, AQP5, TMX4, NOS2, AAK1, GOLPH3, GRM2, ELOVL5, PPP1R9B, DRC11, SLC6A15, CACNG5, FABP7, MYCL, ERP29, CPNE4, TARDBP, ANKS1B, TRIM35, MUC20, SNAI2, CYP46A1, SLCO1A2, XPNPEP2, MBP, CD55, HSPB1, SMARCA4, CFAP96, CCN1, CTNNA2, UPK1B, PLK5, GABRA5, ACAP1, S100A5, CCR7, SEMA4G, SFTA2, MYADM, ALPL, ZFP36, ATP5PB, PIANP, KCNJ10, IGSF8, PRKCG, SPTLC3, AHI1, SGCE, TNNT1, KLF2, ADARB1, ANP32E, SLC13A3, PLK3, SERPINA3, HPCA, PRMT1, PDE4DIP, S1PR1, DYDC2, NME5, APBA2, TNPO2, LPIN1, COG3, FGFR1OP2, SUGCT, TBX2, ELOVL7, DRC7, GNAI1, PIERCE2, GABRA3, TUB, SNU13, ODAD3, ALB, MFAP2, ARSB, TFG, UNC79, VPS37B, ATP1B1, FAM216B, FAM163B, PLD5, FHAD1, PGM5, SMAD6, ADAMTSL5, CYP2F1, MED30, TUBA1A, PPBP, SRRM3, ANKRD34A, OBSL1, ZMYND10, TPRG1L, CELF4, DNAI1, PLAAT1, RAVER2, NME9, IL7R, ATOH8, ACOD1, SOX8, AKR1D1, DOK4, NRXN3, CLSTN3, TOMM7, TMEM132C, DNASE2, POLR2K, FREM1, PCDHAC2, CCDC136, PRSS8, KLF6, B3GAT1, ALDOC, HSD17B4, PTP4A3, CELF3, ALDH1A2, SERPINF1, FKBP3, RAB11B, DGKA, PDZD4, CHMP5, HERPUD1, KCNMA1, RNF182, SYT9, SNPH, ADGRE5, EEF1G, CLIC3, ECHDC1, PNISR, AP3S1, CLSTN1, PELO, EEF1D, SALL3, JPH3, NAPA, SMARCAD1, LUZP2, CFAP43, SEC61B, ELAVL3, ADORA1, RELN, APOA2, CAPSL, CFAP69, EDIL3, LRP2, HAPLN2, SLITRK4, PREPL, BTG2, MINK1, TMEM232, UNC119, SCG3, CPLX1, ALDH3B1, GAP43, DRC3, ISLR, NT5DC2, ACSL5, PAQR8, NFKBIA, CIMAP3, KCNJ9, OMG, EEF1A2, SUSD6, RACK1, SKAP2, DUSP26, JUN, CSPG5, EFR3A, NDUFA2, RAB2A, PLVAP, CALB1, CARMIL2, GJC2, EGR1, E2F6, C21orf58, JUNB, ZAP70, RIMBP2, CSRP3, CFAP263, RRAGD, MYO1C, CEND1, TENM2, TMEM229A, HAP1, USP11, SRF, CFAP141, RASAL3, TPST2, FOXA2, DNAJB13, SYNPR, SERPINH1, OLFM1, JAKMIP2, DNALI1, RGS1, MRPL52, LRRN4, TAC1, BPIFA1, FKBP5, ATP6V0E2, CD5L, C7orf57, TBC1D10C, RAB39B, LRFN4, FAM162B, FAR2, APOB, INTS5, ELMOD1, FOXN3, EPB41, CLDN15, MINAR2, WTAP, TEKT5, SGK1, SLC43A2, BMERB1, PCP4, PIM2, LRRTM1, ADAMTS1, AQP2, SLC51B, NOG, BRSK2, PFKP, ITK, AGAP2, DNAAF6, CES1, CPNE7, PSCA, EEF1A1, AKAP14, TMEM35A, IGSF1, DNAH10, C1orf115, IFI30, TTC9B, C1QTNF6, ARL2BP, SYT12, SCRN1, ZBTB7B, PSMA4, CNNM1, ERH, SLC6A7, CFAP61, CHRNB2, PAK1, KIFC2, LGALS3, SYN1, B3GNT4, RPL23, ECM2, FBXO41, PRDM4, SYT11, IRF2BP2, PDLIM3, CPLX2, LMO3, MROH9, DAD1, MAPK1, NRIP3, RASSF2, P3H4, SPMIP6, FMO3, TEK, DYNLT4, MAPK8IP3, CRLF3, FAM81B, GNAS, DNAH12, STX1B, BRI3, HYAL2, ESPN, CD2, GRID1, SLC6A1, RPS28, WBP1, COMMD6, WTIP, GPR37, LRRC56, SRPK1, YPEL4, TUBA8, ODAD1, DPP6, PRKCQ, PCBP3, TSPAN1, MMP2, NAP1L5, HACL1, RPS14, RSPH4A, UPK3B, TGFB3, KLK7, ANK3, GFRA3, SNCG, SPAG8, VASH1, REG4, GRIA2, MCEMP1, PIN1, GABRG2, SPOCK3, GPAM, SEPTIN6, FIS1, MGAT3, PLS3, SPATA25, HPCAL4, GAD2, IPCEF1, ANKRD34C, ILDR2, PPFIA2, RGCC, PFN1, SKIDA1, PARD3B, TRIM9, ADAM23, REG1B, OLFM4, VWA5B1, CDH23, SERPINE1, IQSEC3, VAMP1, ENTPD4, TMEM11, PPIL6, MRC2, SLC12A1, NRN1, SCML4, ATP1A2, FLT1, NREP, HES1, CRLF1, SEMA4F, GPER1, NDUFA3, ANGPTL7, OGDHL, GOLGA4, PRRT2, RERE, GPX1, FBXL16, BAP1, FCGRT, LRFN5, NAP1L2, CD209, TMEM64, PLPPR4, PAQR6, CCDC39, LRRC55, DCLK1, ELN, GPR101, DNAJC7, PTGS1, CAMK2B, CDK5R1, EWSR1, BEX4, MAP1LC3A, CES2, CAMLG, SNTG2, RND3, SLC17A7, UBE2D2, NLGN2, AMIGO1, FLNB, SYT5, RGS5, FADS6, G0S2, EFHC1, FZD3, GAD1, ATP5F1D, EVPL, CD177, ELFN2, HPD, CHCHD5, NPY, FOSB, LRP11, SUB1, POGLUT2, COL9A2, FSTL1, NPNT, IGFBP6, ARRDC3, ENOX1, IFT122, FGF11, SHC3, CACNG4, SNCAIP, WASF1, CXCL17, NCR1, SPTAN1, C16orf89, OST4, MGRN1, MIF4GD, TENT5C, RAPGEF4, FABP1, RUNDC3A, DDN, CITED2, SLC39A4, LY6D, RGS22, TUFT1, GJB2, TRIB1, HNRNPA2B1, APOC2, EGR2, METRNL, ACTC1, UMOD, HP1BP3, PAK5, SRXN1, POSTN, EIF2S2, VWA5B2, NUDT14, RTF1, HEPACAM, TMEM160, PLTP, EML5, PPP2R2C

Column: mmc2.xlsx-d7_lung_old_vs_young-hsapiens_homolog_associated_gene_name; mmc3.xls-FILTERED_OLD-INFvsYOUNG-INF_LUN-hsapiens_homolog_associated_gene_name
Genes (1303): CYP2J2, COQ7, DNAJC6, MARF1, CTSE, DLG4, CASKIN1, GTF2A2, CXCR5, CCN1, LRRC23, NUDT14, CLCN2, CLIP3, LY6D, TUBA4A, MAP1A, NRXN3, CPNE4, WDR93, PLCB2, ACKR1, CTNNA2, SPTAN1, PAQR6, B3GALT2, SLC6A15, SLIRP, ADGRB3, PACSIN1, BCO2, IMPA1, ALAS1, MYT1L, TMEM86A, TMEM229A, CD55, SRRM2, MAP3K19, SLCO2A1, INTS5, CCDC180, DYNLT4, UNC79, IVNS1ABP, PIM3, SPOCK2, ANGPTL7, NOS2, ERRFI1, SLC51B, PPP2R2C, CFAP96, COPS9, CD27, IFT88, DPP10, GALNT6, IGFBP6, UBE2QL1, DGKA, RSL24D1, PPIC, MICOS10, RESP18, SRXN1, FAM163B, SNCAIP, IGSF21, EML5, APC2, SLC1A3, LAMC1, PPP1R14C, ABHD17A, TMPPE, PLA2G4E, CNTN1, GRIPAP1, IFT122, MFAP4, CFAP57, DPT, DAZAP1, GPR101, AP3B2, CELF3, TTC12, GABRG2, SLITRK1, PUM1, RHOBTB2, SLC43A2, MIF4GD, ST8SIA3, MT-ND5, PIGF, SV2A, COG3, ETNPPL, SUB1, HPCA, ALDH1A1, INF2, NR4A1, ARRDC3, NAPA, C2orf68, CACNG3, LTO1, PREPL, SOCS3, ANKRD29, ZMYND10, VAPB, SCARB1, APBB3, RERE, FOS, FGD3, CHST15, GALNT16, ABRAXAS1, PRMT1, COL9A3, PCDH10, TEKT5, CDHR3, RRAGD, TM6SF2, PKHD1L1, KIRREL3, TH, LRFN4, PTGS1, AMIGO1, COMMD6, LOXL1, CD2, MEIS2, RIMBP2, GABRA5, FKBP10, ELAVL3, CKMT2, PRRT2, OBSL1, RAB11B, GCNT4, TAGLN3, BRSK2, DNAAF6, PDZD4, PSD2, PAK1, OLFM1, IER3, NANS, COL4A5, SLC39A4, ASPH, LMTK1, SNCG, SCAMP5, BST1, NSF, NCDN, WASF1, GOT1, KIFC2, JUNB, STOML3, FBXL16, FCMR, SMIM8, COL4A1, SPCS3, ELAPOR1, EPB41, BICD2, RAPGEF3, PCDHGB7, TMEM11, ARMC3, NEURL2, KCNC1, EWSR1, SYT11, RASAL3, DPYSL2, IP6K2, PIGM, DNAI3, ILDR2, CELF4, KCNJ16, FAM216B, ECT2L, KLK7, CETN2, GRIA3, PNMA8B, STK32C, VAMP1, ANKRD34C, ZG16, RGS7, CA12, TBX21, RAC2, SLC45A1, GRM2, GEMIN7, SYNPR, DUSP26, TMEM38A, MGAT4B, IKBKE, TMEM232, RET, COL1A2, RNF157, ATP5MK, CFAP141, GLDC, CBLIF, XPNPEP2, SEZ6L2, TFG, APOA2, GPR37, DNAI2, SCN2B, ACADL, SERPINC1, CCDC136, SVOP, SPTBN2, DEGS1, PPFIA2, GNAI1, TXN, TGDS, SPMIP6, DUSP6, PSCA, ANXA3, GRID2IP, ESYT1, RPL13, IRX5, EGR2, UBE2B, EMCN, B3GNT4, HLA-DOA, GPRC5B, MAPK1, TLCD3B, SNAI1, RAP1GAP2, MPND, SULT4A1, IRX3, SMAD6, SPAG8, COL3A1, PLD5, MAGEE1, PYGB, SYN1, MRPL9, DLGAP3, ADGRB1, CDKL4, DAD1, LRRC36, TEKT2, C1QTNF6, AGTR1, UMOD, MOBP, MTLN, RPL3, CTSF, GRIK4, ACSBG1, CFAP61, PRKAR1B, TTR, LGALS3, RNF182, RIPOR2, MRPL57, HOXB2, AREG, PDE4DIP, VIL1, TSPAN1, MT-ND3, CAMKV, ANK3, PPP6R2, FBP1, PDGFRA, CDC42, TBX18, HEPACAM, PNN, ELOVL5, HAPLN2, CBLL1, CLVS2, PPDPF, UBASH3B, OMG, JAKMIP3, TBX2, SRGAP3, OLFM4, IL16, HYAL1, GPX4, ZFYVE28, PHYHIP, TSPYL2, SMIM24, POLR1H, TUBB4A, PLS3, FOXF1, PTPRZ1, NAP1L2, PRKCG, MRC2, SKAP2, CROCC2, PTN, HSD17B4, PIM2, SGK1, SH3BP5, NCR1, MAPK8IP3, BICDL2, ID2, FAM219A, DUSP1, TIMM17B, INPP5J, SYNGR2, CSRP3, MT-CYB, ZBTB7B, ADGB, ACTL6B, DRD2, BAAT, KCNA2, P3H4, FAM234B, DNAAF11, NCAM1, FAR2, NID1, MGRN1, ZAP70, NPPA, ASB11, RAPGEFL1, ARPP21, LRRC9, LAMP5, HP1BP3, NEU3, BLVRB, NFKBIA, POGLUT2, PDE1B, CLDN23, PFKP, CHCHD5, RPS14, SEZ6, SPRY1, CD4, CPLX1, NR1D1, NDUFC1, CFAP65, RGS1, PLP1, CD3D, ARPP19, EGLN3, DYDC2, SHMT2, BTG2, TMEM35A, G0S2, JPH3, CFAP251, CPNE6, SCRT1, FAM81B, EEF1A2, CYP4F2, GPX1, KCNA1, FGFR1OP2, SGCE, RAPGEF4, DNAH12, ADGRA1, KCNH1, C4BPA, MRPL52, GABBR1, MED25, TMX4, SRCIN1, LRRC55, TOM1L2, CD7, ESPN, NXPE4, CD5L, MIGA1, ELAPOR2, AAK1, SYN2, KIF5A, ALDOC, S100A5, FBXO41, ACHE, NDRG4, CRMP1, MFAP2, ARHGEF1, FABP1, EFCAB6, AMPD3, GRM7, PDLIM3, GRIN1, KCNK9, CYFIP2, FREM1, RAB2A, CCDC78, DNAH10, ETFRF1, TBXT, EFR3A, PTPDC1, GPER1, CYP46A1, CLIP4, LUM, PCDH7, SMCO4, MBP, DCLK1, WDFY1, NDUFB6, ELAVL4, FIS1, AP3S1, EFNB1, AQP2, HPCAL4, FADS6, LBP, GPM6A, RPS28, VWA3A, AKR1D1, EFHC1, HAPLN4, ARG2, ZNF804A, CD3E, RASSF2, CFAP52, FHAD1, MMP2, WFDC1, TMEM100, CPLX2, S100B, AGR2, DNAI7, ATP5PB, BCAN, MAL, RIMS1, VWA5B1, EMC1, SNAP91, LIAT1, HMCN2, KCNJ10, PPIL6, SRPK1, WT1, ITK, PDE7A, GPAM, CNTN2, TMEM64, NLGN2, VIPR1, RBIS, VPS29, DOCK3, SV2B, FOSB, CALB1, UBE2A, IL21R, SLC1A2, OLFML2B, NDUFS6, SERPINF1, SYNGR1, STAC2, GLYAT, FLYWCH1, CFAP70, FOXA2, CPNE7, NRSN2, ISLR, ELMOD1, IL7R, GNB5, PLVAP, UCHL1, GDF10, ELANE, ANKRD34A, SPI1, FGF11, ADGRE5, FLT1, CNNM1, CPZ, ARSB, PI16, ANKRD1, CEND1, PSPH, C16orf89, SUGCT, POLR2K, PEG3, KMT2D, GPR61, ATCAY, CTSV, GALNT9, L1CAM, RAVER2, CAPSL, ENAH, EEF1D, RUNDC3A, CH25H, URM1, MYBBP1A, DNAH6, MPO, KLF6, AADACL4, OGT, NOSTRIN, LRRN4, APOLD1, RBM24, GIPC1, GJB2, FERMT2, HLX, VWA5B2, DCAF6, CFAP161, PNISR, SNU13, NOTUM, QPCT, CTNND2, BEX4, AKAP14, PFN1, PON1, EMC6, RTN1, CES2, CHIC2, OST4, MAPK8IP2, SNTG2, DRC7, STMND1, SEC61B, ENO2, ELFN2, CAMLG, ADARB1, CHRNB2, SHANK2, RGS22, SLC4A10, SCG2, CHMP5, RPS24, ELP2, FKBP3, RAP1B, PPP1R15A, MMD2, CLSTN1, HACD1, CCDC81, RND3, TMEM259, DBN1, DNAH11, GNAS, LEF1, TST, SPHKAP, MTUS1, REG4, SYT12, TTC9B, RASL10B, NREP, SH3GL2, FMO3, SLC6A13, SLC32A1, RGS2, CINP, SLCO1A2, PI4KA, ATOH8, GFAP, CD209, HK3, CRLF1, SLC30A3, TSPAN6, ZNF750, LUZP2, MYO1C, MXD3, CD3G, ODAD1, GIMAP4, EVPL, LRRC56, LCT, DLK1, SLC22A8, USP11, ENOX1, CALY, CTSG, PTPN5, SUSD4, METRNL, SLC7A5, TENT5C, ALB, FOXN3, GPR17, GFRA3, SLITRK2, ECM2, SPAG6, ADAM17, MGAT3, MNS1, DACT1, EFHD1, TRIM35, EMID1, CYP2F1, PLPPR4, CAMK2B, MINAR2, SFRP2, PELI2, PTP4A3, PIANP, PDZK1, HES1, VIT, CFAP58, SYT5, FABP5, LRP11, ATP2C2, CDHR5, TUBB2A, FSTL4, CDH23, MROH9, CFAP77, SYPL1, LMO3, ENO1, MT-ND1, NUP210, PIN1, DCXR, ELN, MAPK11, WDR86, LRFN5, DNAH17, CITED2, SOD1, AHCY, RHOB, GOLGA4, SYP, SEC13, MT-ATP6, RGS5, BPIFA1, SNPH, TRIB1, PAX6, SMARCAD1, COL15A1, EEF1G, GRID1, ELOVL7, AVPR1B, NELL2, IGSF1, MUCL3, THY1, PCBP3, FCGRT, TMEM106C, CAPS, PPBP, TMEM130, CFAP221, MAP2, TARDBP, DYRK1B, SPRY2, SERPIND1, TMEM240, HERPUD1, ITIH4, KRT4, ELOVL4, GJC2, FZD3, VASH1, ABAT, ATP7B, STX1B, CA3, HBP1, TRANK1, WBP1, KCNK2, RAB33A, LTBP3, HAP1, MTTP, CD68, ACOD1, BAP1, ATP6V0E2, UPK3B, SSH1, VPS37B, FAIM2, PLXNA3, ARMCX4, RPL11, CLDN15, JADE2, SYT9, STPG1, MT-CO1, AGAP2, GRIA1, PPP1R36, SNCB, FMO2, LLGL2, CDK5R1, GALNTL6, FOXJ1, KMT2C, CADM2, SCRN1, TRIM9, C7orf57, PELO, SPTLC3, RHBDF1, WTIP, ANKRD66, MT3, HPD, ERP29, MYB, SYNGR3, TOMM7, HNRNPA2B1, TRAF3IP3, TOMM22, MED11, GPR37L1, ZNF483, ELAVL2, BRINP2, CFAP44, SPON2, PHACTR3, RGCC, KIF1A, SKIDA1, MGLL, AHCYL2, POR, PAQR8, LMO1, ANKRD65, TLE5, TSPAN32, TMEM132C, ARHGAP45, P3H3, TUBA1A, MOG, DNAH1, TSPO, GAD2, LONRF2, ANKS6, WDFY4, RAB37, B3GAT1, MCEMP1, IQSEC3, COX7B, KCND2, GPIHBP1, MOGAT1, ITIH3, SLC13A3, APOA4, TUB, FAM162B, MATN2, FMNL1, NDUFA3, JAG2, IPCEF1, DIRAS2, STMN2, MIMS2, SLC17A7, BICDL1, CNR1, MBOAT2, SLC6A1, RPL35A, YPEL3, GABRD, PSMA4, SCML4, CXCL17, OLAH, NAP1L5, MED21, GOLPH3, DNAH5, APLP1, GNGT2, AHI1, NRARP, RGN, CACNG4, APOB, AMTN, ADAMTS1, ACAP1, DRC3, RASGRP1, ACSL5, LDB2, SLC12A1, EEF1A1, ADAM23, ZFP36L1, DLGAP1, HYDIN, RACK1, TBC1D19, TAC1, IRF2BP2, POU2AF1, DNAH3, NDUFA2, MTPN, FSTL1, GOT2, LPIN1, IFI30, MINK1, DYNC1I1, PALM, TSPYL4, SLC6A11, MPZ, FAM131B, SERPINE1, ROMO1, SAT1, MPV17L2, SERPINH1, TUBB4B, ADAMTSL5, TBC1D10C, CIMIP5, APOC2, VSTM2L, CNNM2, FABP7, EPHA1, NOL4, SELENOF, SCG3, UBE2D2, ARHGAP30, TCAP, RAB39B, NTSR2, MT-ND2, HSPB1, CCDC39, IDNK, ALDH3B1, POLR2L, CFAP69, TRAF4, SERPINA3, PGR, C21orf58, PACRG, MICALL1, ANP32E, ENKUR, CRLF3, ERMN, DNALI1, STEAP4, CFAP126, AK8, FOXP4, NLGN3, DPH3, PARD3B, DNAJB13, JPH4, MT-CO3, CFAP100, RAB11A, PNPLA3, PRKCQ, TMEM243, NME9, TSPAN13, TNPO2, ATP2B2, PLOD1, TUBA8, JAKMIP2, DLX1, WNT2B, CDC42EP3, PGM5, SALL3, COL4A2, HPX, SERPINI1, STXBP1, CRB2, KCNMA1, APBA2, TTC21A, GRIK2, GOLGA7B, MT-ND4L, LRP10, REC8, TAFA5, SPAG17, WNT2, B3GNT2, ECE1, ALDH1A2, GET4, MT-CO2, SFTA2, DPY30, CHGB, GNG3, EGR1, MMP15, GMIP, NME5, FNDC5, CD44, PDLIM7, BRI3, POSTN, PCNX2, TTBK1, ACE, BPIFB4, MAST1, ASPNAT, MPPED1, SPATA17, DOCK10, ACTA1, PRRC2B, REG1B, HYAL2, SAP18, GLRB, COL11A2, TPRG1L, PLTP, ADORA1, PMEPA1, CSPG5, TMEM160, SNAP25, PIERCE2, LRRTM1, TMED2, GRIA2, RELN, SNAI2, ATP1B1, CADM3, EPHA3, ARL6IP1, ADGRL3, PLK5, ARF5, GNG13, KIF21B, ACTC1, DRP2, SMARCA4, IGSF8, DPP6, SLC38A3, KCNJ9, TSSC4, MTUS2, MAP1LC3A, CST3, RNF125, DNASE2, TCEAL8, SPATA25, DDN, ADIPOQ, MAP3K14, BPIFB1, ID1, TIMP4, POMP, KCNAB2, FMNL2, MRPL14, LMTK2, SEC61A2, AK7, COL9A2, FMO5, SHC3, TMEM273, CLTB, RAD23B, P3H1, GAP43, SUSD6, PCP4, LRP2, SHANK1, MED30, ARF4, CFAP263, SALL1, DNAI1, CNKSR2, S1PR1, SLC6A17, IGFBP5, ADCYAP1R1, SCGB3A2, MAPK4, MYADM, AQP5, TJAP1, TEKT4, IGFBP3, PAK5, PPP1R3C, LMNA, STMN3, PLK3, CCK, DOK4, AKR1B10, MUC20, NSG1, GADD45A, GRM3, NT5DC2, QARS1, SLC4A8, NPY, LHFPL4, MOGAT2, OPRL1, PIK3CD, CLSTN3, YPEL4, PRDM4, MPC2, UNC119, CCL11, CA11, EIF2S2, SPOCK3, RPH3A, PCDHAC2, CFAP43, CUX2, TRIM3, NALCN, EDIL3, JUN, RHOT2, KCNIP2, CAMTA1, CPE, SEMA4G, CCR7, EZH1, ARL2BP, TNNT1, MFNG, MCF2L, COPE, CEP112, E2F6, ATP5PF, COL1A1, ECHDC1, YIPF4, ODAD3, PARM1, GPX3, SLITRK4, NRIP3, TENM2, NOG, MYCL, HERPUD2, NPNT, CAVIN3, DYNLRB2, ENTPD4, DRC11, TGFB3, ALPL, COX5B, UPK1B, CHDH, CACNG5, PET100, GABRA3, DNAJC5, ERH, SOX8, CLIC3, MALSU1, GPR162, CIMAP3, CLEC3B, RTN4, SYT1, ATP1A2, HACL1, APOA1, SCGN, C1QTNF2, C1orf115, CD177, SRF, CES1, MC5R, LRRC8A, TBC1D9B, IDH3A, ALDOB, MLC1, SLC6A7, ATP5F1D, TUFT1, FBLN5, GLRX5, LRRN1, EPCAM, PLAAT1, TLE1, ZFP36, FAM171B, SPARC, TRPM3, SEMA4F, SRRM3, PSAT1, MYT1, GDF15, VAT1L, ANKS1B, OGDHL, NRN1, RTF1, IMPDH1, SMIM1, MRPL53, CPNE9, AVPI1, PRSS8, CCNO, ZBTB4, RAB3A, SEPTIN6, ADAMTS10, NCAN, TPST2, BBS9, RSPH4A, TAPT1, WTAP, CIMIP2B, P2RY2, TTC3, BMERB1, LCK, RPL23, PXDN, PHF24, FKBP5, GAD1, LENG8, TMEM50A, SPCS1, MT-ND4, LEPR, BAIAP2L1, MAPK15, CACNG7, MT-ATP8, LOX, CYP4V2, SPTB, DAO, KLF2, DISP2, DNAJC7, GNAI2, PPP1R9B, CXCL13, SPOCK1, EPHB4, TTYH1, CARMIL2, CCN2, PCSK1N, TEK, FLNB
